Paper: PMC5977762
Gene lists read by software from the paper's tables and supplementary files (Rummagene). Names were converted to human gene symbols, whatever the organism studied; row order is not kept.

Column: 12987_2018_102_MOESM4_ESM.xlsx-Sheet1-Ensembl_Gene_ID; 12987_2018_102_MOESM4_ESM.xlsx-Sheet1-Gene_Symbol
Caption: on the array were differentially expressed [p < 0.01, false discovery rate (FDR) = 1**4**]  Additional file 4: Table S4. The top 10 most upregulated and top 10 most downregulated genes in the AD vs. Ctrl comparison, with p < 0.01. Multiple probe set data, where available, are included in the comparisons
Genes (20): CALCA EGFL6 NPY2R DEFA4 SLC38A4 CEACAM8 EFCAB3 PLIN2 RPE65 PRND KIAA1210 CFAP47 CTXN3 RARRES1 SERPINE1 HLA-DRB1 IL33R HSPA6 ZFAND2A CSF3
